Paper: PMC12742282
Gene lists read by software from the paper's tables and supplementary files (Rummagene). Names were converted to human gene symbols, whatever the organism studied; row order is not kept.

Column: TRA-27-e70025-s003.xlsx-Table_S2A_CLC_IPs_GFP-trap-Unnamed_2
Genes (334): ADSS2, TCF25, TRAPPC3, CCL4, POLR2F, POLR2B, MED17, DDX60, OSGEP, POLR2J, MED21, PI4KB, MORC1, APP, STK3, NSF, PRPF19, SPC24, PFDN6, EXOSC9, RPA1, MED20, GAPDH, RAD51, POLR3B, PSMC1, ARF1, NR2E3, PGM1, CSE1L, SMC2, UMPS, APEX1, SRPK2, POLR2C, GTF2H4, NCAPH, PSMC2, PLVAP, DCP2, ARFGAP1, RPL32, RPS10, CS, AIFM1, EIF3C, TRAF3IP2, CNOT4, RFC3, VPS16, MED11, TRMT61A, RPL34, TRMT112, EIF3H, CLDN1, RPA3, VPS29, RPN1, POLR2L, CYP24A1, RPS16, NOP58, EIF4A3, SYN2, MIF, GCN1, ELP3, DUSP12, RPS4X, UBE4B, MED7, HSPA2, WNK3, LCMT2, STX6, WTAP, RPL6, RPL23, WDR36, NCBP2, GTF2H3, VPS35, BDP1, RPL39, TRAPPC4, SRP54, SRPK1, SRP19, HDAC1, SLC17A1, RPS26, RPL31, UBA1, RBM25, VCP, NFS1, EXOSC7, RPL28, CETN2, TARS1, CPSF3, DBT, VPS11, RPL19, DBR1, PRMT5, KRIT1, SNRPF, CLC, DDX5, RPS25, SRP14, RPS11, RPL3, PTGES3, DHX15, CELF1, TKT, CELF2, DKC1, BTF3, RPL21, CCT2, TOP3A, RING1, GLRX, RAP2A, CTDSP1, RPS9, HMGB2, FLVCR2, LRR1, RPLP1, SRP72, SNRPE, SNRPG, XAB2, HSPA1A, RPS21, POP4, PNP, CHD1, MCM4, STX16, APOA5, PSMD3, PEPC, DDX51, DDX39B, VPS26A, CLP1, PGM2, TRAPPC1, DPH1, CCT6A, PABPC1, GARS1, CCT8, POLR2H, DDX1, CTPS1, RPL36, SRP68, SNU13, H2BC21, DDX41, MCM2, RPA2, GBP2, MOCS3, TRMT1, NTF4, EIF3I, ISY1, EPS15, CNOT9, NUP205, EXOSC3, NUF2, SRSF4, UTP4, EIF5A, CYTH1, NUDT21, PANK2, SNAPC3, NMT1, VPS18, MCM3, CCT7, GMPS, DNAJB6, SNRPD1, ISYNA1, SDHA, RAN, SKA2, LSM7, ADA2, EXOSC1, GCG, RFC2, CARM1, OLA1, PANK1, PTBP1, LSM3, EIF3E, UFD1, PARK7, RPS3A, SOD2, RBM8A, EIF3M, SRPRB, POLR1C, UBA2, GAR1, USP14, SEC24A, SF3A1, DHX57, PDXK, RPS15, PSMC5, RFC4, AP1M1, NAB2, NUTF2, NDC80, KIF11, NAPRT, EIF3D, SRP9, CPPED1, RPL4, EIF3L, SF3A2, MCM7, PAIP1, RPS18, PPCS, POLR2A, NUBP1, SPC25, TRAPPC2, PSMD14, ADA, ORC5, EIF4G1, NPLOC4, CCT5, MED18, SCFD1, MED8, HPRT1, MCM6, LSM6, SUCLG1, RPL36A, EIF3A, MCM5, HSPD1, PLAA, TCP1, EFTUD2, DUT, NOP56, MCMBP, RPN2, DYNLL1, LSG1, RPS24, LSM1, SKP1, RPS2, MSH6, GRWD1, SF3B3, RAB2A, YIF1A, RPS27, RACK1, KDELR1, RAB18, LSM2, CUL1, POLR2E, RPL27, PRPF8, LSM5, PPCDC, RPS12, AHCY, OAT, EIF3F, SF3B5, RPS19, KAT2A, TRAPPC8, ADSL, SEC13, PDX1, RAB6A, RFC1, MED10, HSP90B1, PABPN1, RFC5, RPL38, SNRPD2, CNOT1, EIF3G, EXOSC6, CCT4, SMC3, EBNA1BP2, TGFBRAP1, CCT3, FLNA, STAT2, RPL5, HINT1, SNRPD3, RPL35, SF3A3, RPL29, PSMC4, LSM4, TP53RK, ARFGAP2, SMARCA1, WDR82

Column: TRA-27-e70025-s001.xlsx-Table_S3A_AP1_gamma_IPs-Unnamed_2
Genes (338): DDX5, SF3B5, EIF3L, SKP1, DBT, OLA1, DDX47, CPPED1, CCT6A, AIFM1, TSN, MCMBP, CELF1, SRPK2, POLR2E, SRP54, NCAPH, CCT4, RFC2, CCT8, MOCS3, GARS1, RACK1, PNP, TRMT61A, RPL38, TRAPPC2, RPA3, POLR2L, TCP1, CELF2, WIPI1, SOD2, NUF2, RAD51, DNA2, RPL27, MAG, NUDT21, RAN, TP53RK, RPL31, PPCDC, DYNLL1, MED14, EBNA1BP2, EIF3K, SMC2, THOC2, UBA1, EXOSC3, DNAJB6, CLC, FEN1, ADA2, VPS29, WTAP, EIF3D, TPRKB, SEC13, TKT, RPL4, MCM6, MED11, RPL36, GLO1, CCL4, RPN1, SRP72, CLP1, RBM25, HPRT1, RAP2A, EIF3I, NAPRT, VCP, SRP19, RPL21, PEPC, EIF4A3, POLR1C, RPL29, PRPF4, GMPS, PSMC2, NR2E3, RFC4, DHX15, TRAPPC3, PGM1, PSMD14, SNRPD1, BTF3, SNRPD3, TRAPPC8, RPS11, EXOSC9, AHCY, GTF2H4, NSF, SUCLG1, CNOT1, LSM7, ADSL, WDR3, STAT2, EIF3M, UMPS, DUT, SNRNP40, MED21, PABPN1, PDXK, NFS1, MCM2, LSM4, SMARCA1, NPLOC4, CARM1, WDR82, CHAF1B, AQR, CHD1, RFC5, SF3A3, EPS15, TRAPPC4, TRAF3IP2, CLK3, RPS10, RPL35, VPS11, CTPS1, TARS1, TRMT112, RPL32, SYN2, RPS2, NMT1, CCT3, ERCC4, RANBP1, SEC24A, PPCS, FLNA, LRR1, RPL5, WDR36, PTBP1, HMGB2, TRAPPC1, PIKFYVE, PRPF8, EXOSC1, NDC80, RPS25, HSPD1, RTCB, ADSS2, SLC17A1, LSM2, PRPF19, DDX39B, SEC24B, CNOT9, PI4KB, GCG, EIF3E, GAPDH, POLR2H, DUSP12, RING1, RPS27, EIF3B, CS, SNU13, MORN1, LSM1, APEX1, APP, ERCC2, SMC1A, RPL6, EIF3G, EIF3C, VPS26A, RAB2A, GTF2H3, EIF3F, MIF, UBA2, PLVAP, PANK1, OSGEP, GAR1, CTDSP1, HSP90B1, RFC3, DDX60, EFTUD2, PDX1, GFPT1, DIS3, CPSF3, SUPT5H, NUTF2, FLVCR2, PSMC1, WDR12, NTF4, USP13, OAT, MCM5, POLR2B, NUBP1, ADA, UBE4B, EIF3A, CETN2, CCT5, PAIP1, PRPF3, ELP3, RPS3A, MCM4, RPS4X, CYTH1, RPS15, RPS16, SUPT6H, RAB6A, RPL36A, GRWD1, RPS19, ABCE1, CIAPIN1, UFD1, RPA1, KRIT1, SNRPF, RPS12, NEMF, UBC, CDC5L, TRMT1, SMC3, LSG1, HSPE1, RPL34, PANK2, PARK7, PABPC1, USP14, PSMC4, DPH1, ARFGAP1, DHX57, SPC25, STK3, CHAF1A, EXOSC6, CSE1L, NCBP2, LSM3, AHSA1, GBP2, U2AF2, RPS21, HSPA1A, SMC4, TCF25, BDP1, MED18, PPIL2, EIF5A, RPN2, LCMT2, ATRX, WDR70, BRI3, PTGES3, NOP56, VPS35, CETN3, CCT2, PSMD3, APOA5, RBM8A, NUP205, DDX1, H2BC21, DBR1, CLDN1, HINT1, DKC1, RPS24, EXOSC7, CCT7, ORC2, PFDN6, RPL28, HDAC1, RAB18, WNK3, MORC1, USP39, PRMT5, NOP58, CYP24A1, RPS26, EIF3H, RPS18, PGM3, RPS9, PLAA, SF3B3, SRSF4, HSPA2, PSMC5, SNRPG, ISY1, SCFD1, POLR2C, RFC1, KAT2A, SRP68, MSH6, MCM7, RPL3, RPLP1, MCM3, ISYNA1, RPL23, AP1M1, ARF1, UTP4, POP4, RPL19
